Source: Rummagene, which extracts columns of genes from supplementary tables. Genes are given as human symbols even where the study used another organism, and not in the table's order.

Genes (6): HAVCR2, CXCR3, PDCD1, CTLA4, CD4, CD8A
Column: HSR2-7-e2280-s003.docx-2-Specificity

Paper: PMC11286663
